Paper: PMC2762403
Gene lists read by software from the paper's tables and supplementary files (Rummagene). Names were converted to human gene symbols, whatever the organism studied; row order is not kept.

Column: v1.xml-Table_2-Target
Genes (6): BIRC5, EGFR, MT-CO2, PARP1, PRKDC, TOP1
